Paper: PMC11821540 (part 2 of 2)
Gene lists read by software from the paper's tables and supplementary files (Rummagene). Names were converted to human gene symbols, whatever the organism studied; row order is not kept.

Column: 41586_2024_8395_MOESM6_ESM.xlsx-Sheet1-Unnamed_1
Genes (55): AP3B1, C3, CAPZA2, CFL1, COL12A1, COL1A2, COL3A1, CP, CSNK2A1, CSNK2A2, CTSG, DDX17, DMBT1, DSP, EIF3M, EPX, FLNB, FN1, GYG1, H2BC21, HNRNPC, HNRNPK, LAMA5, LAMC1, LYST, MPO, MRPL38, MRPL4, MRPS22, MVP, MYH14, MYO1C, NUCLEOLIN, PLEC, PRKDC, RPL12, RPL13, RPL19, RPL29, RPL3, RPL4, RPL8, RPLP0, RPS14, RPS3A, SET, SNRNP200, SNRNP40, SNRPD2, SRSF7, SSBP1, TUBB, UBA52, VCAN, XRCC6

Column: 41586_2024_8395_MOESM6_ESM.xlsx-Sheet1-Unnamed_7
Genes (158): AGPS, AGRN, ANKHD1, AP3B1, ARF6, ARFIP1, ARPC1B, ASB8, BRD10, C3, CAPZA2, CAVIN1, CCDC102B, CCT2, CEP250, CFL1, CIP2A, CLC, CLIP2, COL12A1, COL15A1, COL18A1, COL1A2, COL27A1, COL3A1, COL4A5, CP, CPA3, CSNK2A1, CSNK2A2, CTSG, CWC15, DAP3, DDX17, DDX23, DLGAP5, DMBT1, DNAJC13, DSP, EEF1A2, EEF1D, EIF3M, EPX, ERH, EVI5L, FBL, FGA, FLNA, FLNB, FN1, GAPDH, GLDN, GLYR1, GYG1, H1-3, H2AC20, H2AC21, H2BC21, HDGFL2, HNRNPC, HNRNPK, HSPG2, INO80, ISY1, ITGB2, ITIH1, ITIH2, JMJD1C, LAMA5, LAMC1, LDHC, LMO7, LYST, MDK, MPO, MRPL17, MRPL38, MRPL4, MRPL44, MRPL49, MRPS22, MVP, MYH14, MYO1B, MYO1C, NASP, NINL, NNT, NOX5, NPM3, NT5DC4, NUCLEOLIN, PC, PCBP1, PGM5, PHKA1, PKM, PLEC, PODN, POTEF, PPIB, PREX2, PRKDC, PTBP1, PTF1A, PTPRK, PURB, PVALB, RALY, RNPS1, RPL12, RPL13, RPL14, RPL19, RPL24, RPL27, RPL29, RPL3, RPL31, RPL34, RPL4, RPL5, RPL6, RPL8, RPLP0, RPLP1, RPLP2, RPS12, RPS13, RPS14, RPS16, RPS19, RPS20, RPS23, RPS27L, RPS3A, SDC1, SDC2, SET, SLC25A4, SLC5A11, SNRNP200, SNRNP40, SNRPD2, SRSF5, SRSF7, SSBP1, SUCLG1, TLN1, TPI1, TRA2B, TUBA1B, TUBB, UBA52, VCAN, WDR5, XRCC6, ZC3HAV1

Column: 41586_2024_8395_MOESM6_ESM.xlsx-Sheet1-Unnamed_19
Genes (1266): A1BG, A2M, AAR2, AARS1, ABCE1, ABCF3, ABHD8, ABL1, ABLIM1, ACADM, ACADVL, ACAP1, ACO1, ACOT1, ACOT9, ACP1, ACSL1, ACSL3, ACTA2, ACTG2, ACTL6A, ACTL6B, ACTN1, ACTR10, ACTR1A, ACTRT3, ADA2, ADAMTS14, ADGRB3, ADGRD1, ADGRV1, ADH7, ADPRH, AEBP1, AFF3, AGO3, AHCTF1, AHCY, AHCYL1, AHDC1, AHNAK, AHNAK2, AIF1L, AKAP12, ALDH16A1, ALDH1A1, ALDH1A3, ALDH3B1, ALDH6A1, ALDH9A1, ALK, ALMS1, ALOX15, ALPK2, ALPK3, ALX4, ALYREF, AMACR, AMN, ANK2, ANKFY1, ANKRD30B, ANKRD35, ANKRD52, ANKRD6, ANXA2, AP1M1, AP2M1, AP3B1, AP3D1, AP3M1, APC, APEH, APOL2, APP, APRT, ARCN1, ARG1, ARHGDIB, ARHGEF10L, ARHGEF40, ARID5B, ARMH1, ARPC1A, ARSD, ARSG, ASAP2, ASB14, ASB18, ASB2, ASB7, ASCC3, ASPN, ASPRV1, ASXL2, ASXL3, ATAD2B, ATAD3A, ATAD3B, ATP10B, ATP11B, ATP1A1, ATP1B1, ATP2A3, ATP5F1A, ATP5F1B, ATP5PO, ATRX, ATXN2L, AURKB, AVIL, AXIN1, AZGP1, B3GNT2, BAHCC1, BAZ1A, BCL10, BCL2L15, BCOR, BDH1, BEGAIN, BLTP3B, BORCS5, BPIFB1, BPIFB3, BPTF, BRD7, BRINP1, BSN, BTK, C11orf21, C3, C4A, C4BPA, C5, C6orf89, C8B, C9, CABLES2, CACNA1D, CAD, CADPS2, CAMK2D, CAMKMT, CAMKV, CAPG, CAPN1, CAPN11, CAPN2, CAPZA1, CAPZA2, CARM1, CASP14, CAT, CAVIN1, CAVIN2, CBFA2T2, CBLN1, CC2D2B, CCDC191, CCDC22, CCDC39, CCDC47, CCDC74B, CCDC8, CCIN, CCNT1, CCSER2, CCT3, CCT5, CCT6A, CCT7, CD180, CD28, CD2BP2, CD5L, CDC25B, CDC37, CDC37L1, CDC40, CDC5L, CDHR2, CDK18, CDKL5, CEL, CELF3, CELF6, CEP131, CEP170B, CEP295, CEP44, CEP78, CFAP44, CFAP99, CFHR2, CFL1, CHD4, CHKA, CHN1, CILK1, CILP2, CKAP4, CLINT1, CLK3, CLPB, CLTC, CLU, CMA1, CMYA5, CNN1, CNNM1, CNOT12, CNOT6, CNP, CNTN1, CNTN2, CNTRL, CNTROB, COA6, COL11A2, COL12A1, COL13A1, COL14A1, COL16A1, COL1A1, COL1A2, COL22A1, COL24A1, COL26A1, COL3A1, COL4A2, COL4A3, COL5A3, COL6A1, COL6A3, COL6A6, COL8A1, COL8A2, COL9A2, COLQ, COMMD2, COPA, COPG1, COPS3, COQ8B, CORO1A, CP, CPEB4, CPNE1, CPSF1, CPSF3, CPSF6, CRACDL, CRLF3, CROCC, CRTC1, CS, CSNK2A1, CSNK2A2, CSTF2T, CTBP1, CTBP2, CTC1, CTDP1, CTNNB1, CTSD, CTSG, CUL2, CUL7, CUL9, CYFIP1, CYP2B6, CYP46A1, DAPK1, DARS1, DBN1, DBT, DCAF12L2, DCD, DCHS1, DCTN1, DCTN2, DCTN4, DDB1, DDOST, DDX11, DDX17, DDX39A, DDX3X, DDX41, DDX46, DDX51, DELE1, DENND2B, DENND4B, DENND5B, DES, DHRS12, DHX15, DHX29, DHX38, DHX9, DISC1, DKC1, DLD, DLG5, DLST, DMBT1, DNAH14, DNAH6, DNAH7, DNAH8, DNAJA1, DNAJA2, DNAJC24, DNM2, DOCK11, DOCK3, DOCK4, DOHH, DPP6, DPYSL2, DPYSL3, DRC1, DRC7, DSC1, DSG1, DSP, DUSP14, DYNC1LI1, DYSF, E2F8, ECHDC2, ECHS1, ECI2, ECSIT, EDEM2, EEF1A1, EEF1D, EEF1E1, EEF1G, EEF2, EEIG2, EFTUD2, EGFR, EGLN1, EHD2, EHD3, EHD4, EHMT2, EID2B, EIF2A, EIF2B2, EIF2B3, EIF2B4, EIF2S3, EIF3A, EIF3B, EIF3CL, EIF3D, EIF3E, EIF3F, EIF3G, EIF3H, EIF3I, EIF3L, EIF3M, EIF4A1, EIF4A2, EIF4A3, ELANE, ELAVL3, ELP3, EMILIN3, EML4, EMSY, ENTHD1, EPB41L1, EPB41L2, EPB41L3, EPB42, EPC1, EPHA2, EPN1, EPPK1, EPS15L1, EPX, ERI1, ERLIN1, ERN2, ETF1, EVC2, EVPL, EXOC2, EXOC3L2, EXOSC7, EXTL3, F2, F9, FABP5, FAM117B, FAM120A, FAM124B, FAM194C, FAM20A, FAM20B, FAM229A, FARSA, FARSB, FASN, FASTKD2, FBRS, FBXL8, FBXO24, FBXO33, FCAMR, FERMT2, FERMT3, FGA, FGB, FGD1, FGD4, FGFBP3, FGG, FHIP2B, FKBPL, FLNA, FLNB, FLNC, FLT1, FMNL2, FN1, FNDC1, FOXD2, FOXJ2, FOXRED1, FRAS1, FREM3, FTMT, FUT4, FXR1, FYB1, FYN, FZD7, G6PD, GABBR1, GABBR2, GABRG3, GAK, GALK1, GANAB, GAPDH, GAPDHS, GATAD2A, GBA1, GBE1, GC, GDF1, GEM, GIT2, GLIS3, GMPPB, GNAI2, GNL1, GPHN, GPR151, GPR162, GPR34, GPR84, GPRC5C, GRIN2B, GRIN2D, GRM1, GRWD1, GSR, GSTP1, GTF2F1, GTF3C5, GUCY1A1, GUSB, GYG1, GYS1, H2AC20, H2AC25, H2BC21, HABP2, HACL2, HADHB, HBS1L, HCFC1, HCN4, HDAC1, HEPH, HERC1, HIPK2, HIRA, HKDC1, HLA-A, HLA-DRB1, HLTF, HMGCS2, HNRNPC, HNRNPF, HNRNPH1, HNRNPK, HNRNPLL, HNRNPM, HNRNPR, HNRNPUL2, HSP90AA1, HSP90B1, HSPA1B, HSPA2, HSPA4, HSPA5, HSPA8, HSPA9, HSPB1, HSPD1, HTRA1, HUWE1, HYOU1, ICAM5, IDH1, IDH2, IFITM2, IFT38, IFT46, IFT57, IGF2BP1, IGF2R, IGLL5, IGSF10, IGSF9, IL11, IL1RAPL2, ILK, IMPDH2, INPPL1, INSYN2B, INTS4, IPMK, IQGAP2, IRS1, IRS4, ITGA9, ITSN1, JCHAIN, JMJD4, JPH2, JPH4, JUP, KANK2, KAT14, KATNAL2, KBTBD12, KBTBD2, KCNG4, KCNH5, KCTD17, KCTD8, KDM3A, KDM5B, KIAA0232, KIAA1549L, KIF4A, KIR3DL1, KLHDC2, KLHDC8A, KLHDC8B, KLHL1, KLHL18, KLHL25, KLHL26, KLHL7, KMT2C, KMT2D, KPNA3, KPRP, KRABD3, KRT1, KRT10, KRT14, KRT15, KRT18, KRT19, KRT2, KRT4, KRT6B, KRT71, KRT77, KRT78, KRT82, KRT9, KY, L2HGDH, LACRT, LAMA4, LAMA5, LAMB2, LAMC1, LARP4B, LARS1, LBX2, LCAT, LCN1, LCT, LDHA, LDHB, LGALS3BP, LILRA1, LINS1, LIPH, LMNA, LNX1, LOXHD1, LPCAT2, LPP, LRRC47, LRRC7, LRRC8B, LRRIQ1, LRRK2, LRRN1, LSG1, LSM4, LTF, LYPD3, LYPLAL1, LYST, LYZ, LZTS3, MACF1, MACROH2A1, MADD, MAGEB4, MALRD1, MAML3, MAOB, MAP1B, MAP2K5, MAP3K19, MAP3K3, MAP7D1, MAPK3, MAPK9, MAPKAP1, MAPT, MARK3, MAVS, MCCC2, MCL1, MCM7, MDC1, MED13L, MED15, MED4, METTL16, METTL3, MIER1, MISP3, MKI67, MLLT6, MMEL1, MMP16, MMP24, MMP25, MOB3A, MPO, MPP1, MROH2B, MRPL18, MRPL3, MRPL38, MRPL39, MRPL4, MRPS22, MRPS27, MRPS35, MRPS5, MRPS9, MS4A15, MSH2, MSL3B, MTA2, MTO1, MUC17, MUC19, MVP, MYCBP2, MYH11, MYH14, MYH3, MYH9, MYL6, MYO18A, MYO1C, MYO1D, MYO1G, MYO5C, MYO9B, MYOM1, MYOM3, NAE1, NAMPT, NAP1L1, NAP1L4, NAV1, NAV2, NBPF3, NCAPD2, NCOR2, NDUFA10, NDUFS1, NDUFS2, NDUFV1, NEB, NEDD1, NEK4, NEK9, NF1, NFAT5, NID1, NID2, NLGN1, NLRC5, NLRP1, NOB1, NOBOX, NOL6, NONO, NOP56, NOP58, NOS3, NPAS1, NPC1L1, NPDC1, NPEPL1, NPHP4, NPHS2, NPLOC4, NPM1, NR2E3, NR2F2, NRDE2, NSFL1C, NTAN1, NUAK1, NUCLEOLIN, NUMBL, NUP160, NWD1, NXN, OBSCN, OGT, OLFM1, OLFML3, OR10A3, OR13C9, OR1K1, OR2F2, OR2V2, OR7D2, OR7G2, OS9, OSBP, OSBPL10, OTOP1, OTUD5, P4HTM, PABPC1, PABPC3, PADI4, PALB2, PAM, PANX2, PARP10, PARP4, PARP6, PARP8, PAX1, PCBP3, PCCA, PCCB, PCDH15, PCDHGA10, PCDHGA3, PCDHGA6, PCDHGC5, PCLO, PCSK7, PDCD4, PDE12, PDE1C, PDE9A, PDHB, PDIA3, PDIA5, PDIA6, PDK1, PDZD2, PELP1, PFKL, PFKM, PFKP, PGD, PGM3, PGRMC2, PHGDH, PHLPP1, PIGR, PIK3C2B, PIK3R3, PITPNB, PKD1L2, PKM, PLA2R1, PLCG2, PLEC, PLEKHG2, PLEKHG4, PLEKHM1, PLEKHM3, PLG, PLIN3, PLRG1, PML, PNKP, PNMA6F, PNN, PNPLA8, PNPO, POLD4, POLR1C, POLR2A, POLR2B, POSTN, POTEF, POTEI, POTEJ, POU3F1, PPAN, PPARGC1B, PPFIA4, PPFIBP2, PPIA, PPM1F, PPM1G, PPOX, PPP1CA, PPP1CB, PPP1CC, PPP1R21, PPP1R7, PPP1R9B, PPP2R1A, PPP5C, PRDM4, PRG4, PRICKLE2, PRKACA, PRKAG2, PRKAG3, PRKAR2A, PRKCD, PRKDC, PRMT5, PRNP, PRP4K, PRPF19, PRPF3, PRPF4, PRPF6, PRPF8, PRRC2A, PRRT3, PSKH2, PSMC1, PSMC2, PSMC3, PSMC4, PSMD11, PSMD12, PSMD2, PSMD3, PTCD3, PTEN, PTPN2, PTPN21, PTPN6, PTPRK, PTPRM, PTPRQ, PURA, QARS1, RAB12, RAB27B, RAB3GAP1, RABIF, RAE1, RALY, RAN, RANBP10, RANBP2, RAPSN, RARRES1, RARS1, RASGRP3, RBBP4, RBFOX3, RBL1, RBL2, RBM15, RBM17, RBM22, RCN2, RDH14, REG3G, RERE, RFC1, RFLNB, RFWD3, RIMS1, RIMS4, RIN1, RIN3, RIOK2, RIOX1, RMDN3, RMI1, RNF168, RNF181, RNF40, RNH1, ROBO1, RPGRIP1L, RPH3A, RPL10A, RPL11, RPL12, RPL13, RPL15, RPL18, RPL19, RPL22, RPL29, RPL3, RPL35, RPL4, RPL7, RPL8, RPLP0, RPN1, RPN2, RPS11, RPS14, RPS2, RPS3A, RPSA, RRBP1, RSL1D1, RSPH1, RSPH10B2, RSPH4A, RTCB, RTL1, RTTN, RUVBL1, RUVBL2, RXRA, S100A6, S100A8, SACK1D, SACK1G, SAMD11, SAMHD1, SAP30BP, SART3, SBNO2, SCAF1, SCAP, SCARF1, SCART1, SCFD1, SCN7A, SCNM1, SDCCAG8, SDHA, SDK2, SEC16A, SEC23A, SEC23B, SEC63, SEL1L3, SELENBP1, SEMA3E, SEMG2, SENP6, SEPTIN7, SEPTIN9, SERBP1, SERGEF, SERPINA1, SERPINB1, SET, SF3A3, SF3B1, SF3B2, SF3B3, SF3B4, SFPQ, SFRP1, SFXN3, SH2B2, SHC1, SIGLEC10, SIN3A, SIPA1L1, SKOR2, SLAIN1, SLC17A9, SLC25A11, SLC25A12, SLC25A13, SLC25A24, SLC25A3, SLC27A1, SLC2A4RG, SLC38A10, SLC43A1, SLC4A1, SLC4A10, SLC4A3, SLC4A7, SLC6A2, SLC7A8, SLCO2B1, SLF2, SLITRK3, SLK, SLTM, SMARCC1, SMARCC2, SMARCE1, SMC1A, SMU1, SNAI3, SNRK, SNRNP200, SNRNP40, SNRPB, SNRPD2, SNTB1, SNTB2, SNW1, SNX2, SNX27, SOCS7, SOX2, SPAST, SPATA31A6, SPATA31A7, SPATA31D3, SPATA31E1, SPATA6L, SPATA7, SPC25, SPECC1, SPECC1L, SPEN, SPG7, SPPL2A, SPRYD7, SPTBN1, SQOR, SQSTM1, SRP68, SRP72, SRRM2, SRRM5, SRRT, SRSF6, SRSF7, SRY, SSBP1, SSRP1, ST6GALNAC5, ST8SIA6, STEAP1B, STK25, STK4, STOX1, STX17, SUDS3, SV2A, SYBU, SYN1, SYNCRIP, SYNE2, SYNM, SYT6, SYTL5, TAAR6, TACC2, TAGLN2, TALDO1, TARBP1, TARDBP, TATDN2, TBC1D3I, TCF25, TCN2, TCOF1, TCP1, TECPR2, TECTA, TEKT1, TEP1, TET2, TEX44, TFEB, TGFB1I1, TGM3, TGM5, TGM6, THADA, THEMIS, THG1L, THRAP3, TINAGL1, TJP1, TJP3, TLE2, TLN1, TMED2, TMEM108, TMEM131, TMEM52, TMEM64, TMEM65, TMEM70, TMOD2, TNIP3, TNR, TNRC18, TNS1, TOGARAM1, TOLLIP, TOM1, TOPORS, TP53BP1, TPM2, TPM4, TRAF5, TRAPPC12, TRAPPC3, TRAPPC6A, TRIM26, TRIM28, TRIM62, TRIO, TRIOBP, TRNP1, TRPC3, TRPM4, TRPM5, TRPM7, TRRAP, TSG101, TSGA10, TSKS, TSSC4, TTC21B, TTC3, TTLL13, TTN, TUBA1C, TUBA4A, TUBB, TUBB1, TUBB2A, TUBB4B, TUBB6, TUBB8, TUBG1, TUFM, TULP1, TXNDC2, TXNDC5, TYMP, U2SURP, UBA1, UBA3, UBA52, UBE2V1, UBN2, UBR5, UFL1, UGDH, UGP2, UNC13B, UNC5D, UPK3A, UQCRC1, USO1, USP36, USP37, USP5, USP6, UVRAG, VANGL1, VARS1, VAT1, VCAN, VCL, VCP, VIM, VPS13A, VPS13D, VPS16, VPS18, VPS33A, VPS4B, VRK2, VSIG10L, VTN, WARS1, WAS, WASHC2C, WDFY3, WDFY4, WDR1, WDR18, WDR41, WDR7, WIPI2, WRNIP1, WTAP, XRCC5, XRCC6, XXYLT1, XYLT1, YTHDF1, YTHDF2, YWHAG, ZBTB42, ZC3H11A, ZC3H18, ZCCHC14, ZCCHC24, ZCCHC8, ZFHX4, ZFP37, ZFP69, ZFP90, ZIC1, ZIC5, ZNF185, ZNF33B, ZNF343, ZNF490, ZNF518B, ZNF541, ZNF74, ZNF782, ZSCAN9
